Source: Rummagene, which extracts columns of genes from supplementary tables. Genes are given as human symbols even where the study used another organism, and not in the table's order.

Genes (8): CCND1, EGFR, ERBB2, FGFR1, IGF1R, MDM2, MYC, NOTCH3
Column: 12943_2016_553_MOESM4_ESM.xlsx-Sheet1-Unnamed_2

Genes (20): AKT1, BRAF, BRCA1, BRCA2, CCND1, CDKN2A, DDR2, EGFR, ERBB2, ERBB3, FGFR1, FGFR2, MAP2K1, MDM2, NF1, PDGFRB, PIK3CA, PTCH1, ROS1, TSC1
Column: 12943_2016_553_MOESM5_ESM.xlsx-Sheet1-Unnamed_1

Genes (89): ABL1, AKT1, AKT2, AKT3, ALK, APC, ARID1A, ARID2, ATM, AXIN1, BAP1, BARD1, BCL2L11, BRAF, BRCA1, BRCA2, CCND1, CDK4, CDKN2A, CHEK2, CREBBP, CTNNB1, CUL3, DDR2, EGFR, EP300, ERBB2, ERBB3, ERBB4, EZH2, FBXW7, FGFR1, FGFR2, FGFR3, FGFR4, FLT3, HRAS, IDH1, IDH2, IGF1R, IGF2, IL7R, JAK1, JAK2, JAK3, KEAP1, KIT, KRAS, MAP2K1, MAP2K4, MAP3K1, MAP3K4, MDM2, MET, MTOR, MYC, MYCN, NF1, NFE2L2, NOTCH1, NOTCH2, NOTCH3, NRAS, NRG1, NT5C2, PALB2, PBRM1, PDGFRA, PDGFRB, PIK3CA, PIK3R1, PTCH1, PTEN, RAC1, RAC2, RAD51C, RAF1, RB1, RET, ROS1, SETD2, SMAD4, SMARCA4, SMO, STAT3, STK11, TP53, TSC1, VHL
Column: 12943_2016_553_MOESM7_ESM.xlsx-Sheet1-Table_S4_Gene_list_of_NCC_oncopanel_ver_2

Genes (10): AKT3, ALK, BRAF, FGFR2, FGFR3, NOTCH1, NRG1, RAF1, RET, ROS1
Column: 12943_2016_553_MOESM7_ESM.xlsx-Sheet1-Unnamed_1

Genes (75): ABL1, AKT1, ALK, APC, ARID1A, ARID2, ATM, AXIN1, BAP1, BARD1, BCL2L11, BRAF, BRCA1, BRCA2, CCND1, CDKN2A, CHEK2, CREBBP, CTNNB1, CUL3, DDR2, EGFR, EP300, ERBB2, ERBB3, ERBB4, EZH2, FBXW7, FGFR1, FGFR2, FGFR3, FGFR4, FLT3, HRAS, IDH1, IDH2, IGF1R, IL7R, JAK2, JAK3, KEAP1, KIT, KRAS, MAP2K1, MAP2K4, MAP3K1, MAP3K4, MET, MTOR, MYC, NF1, NFE2L2, NOTCH1, NOTCH2, NOTCH3, NRAS, NRG1, NT5C2, PALB2, PBRM1, PDGFRA, PDGFRB, PIK3CA, PTCH1, RAD51C, RB1, ROS1, SETD2, SMAD4, SMARCA4, SMO, STAT3, STK11, TP53, TSC1
Column: 12943_2016_553_MOESM3_ESM.xlsx-Sheet1-Unnamed_5

Paper: PMC5112718
